Paper: PMC5591608 (part 2 of 2)
Source: Rummagene, which extracts columns of genes from supplementary tables. Genes are given as human symbols even where the study used another organism, and not in the table's order.

Column: Data_Sheet_4.XLSX-DMRs_in_5_UTR-Unnamed_1
Caption: Click here for additional data file
Genes (107): PPT2, CORO1B, PEMT, C2orf78, CYC1, XPC, PPP2R5E, TRAF3IP3, TMEM8B, PRDX5, ADGRD2, DGLUCY, FIBP, SLCO4C1, ELOF1, CHRNA2, PRSS23, IFT172, CFAP54, RASGRF2, BRF2, ADORA1, LIG1, CHCHD1, TREML2, LPGAT1, BCL6B, MBOAT1, UCN2, KIAA1328, GATB, TNRC6B, TMEM97, SLC25A12, PRKX, SLC14A2, TDP2, RNF157, ABI3, ESYT2, MC3R, CEBPA, FBL, PLXNA2, TNS4, LIAT1, HMGXB3, CHD5, DUX4, CDC16, MTG2, ATP6V1F, C15orf61, TPX2, PROP1, KLK15, UBE2G2, UQCR10, COX7A1, DYNLRB2, SIRT6, SRM, LRFN3, TNFAIP3, EMC10, CINP, ATF2, MBD1, MRPL20, ADA, MTUS1, TLR4, BLTP1, ASB2, REEP5, HSPA8, UBAC1, FKTN, HENMT1, COPS6, POU2F2, ISM1, PIEZO1, KIF16B, B3GLCT, PPEF2, PPP2R3C, PRDM11, RPL29, ULK2, HTRA1, PCSK2, ENKD1, FAM131B, DOK3, EXOC3L4, OASL, BABAM2, DEMA1, IL22RA1, RAI1, DHRS7B, IL3, DPAGT1, SCCPDH, SLC39A11, DNASE2B

Column: Data_Sheet_4.XLSX-DMRs_in_5_UTR-Unnamed_6
Caption: Click here for additional data file
Genes (62): GNAL, SH3GL2, CASP7, ZMAT4, SYNM, CHD5, PACSIN1, FAM170B, FGR, MCF2L2, KRT28, AMN, DUX4, PLA2G2D, SEC61G, TPPP2, ADORA1, TOGARAM2, ASB2, NUDT16, RETREG1, PRSS16, CCDC43, IFT46, SBSN, ADGRB2, ANKRD13D, WHR1, GPR62, TEX12, XPC, PNISR, SERPINA12, MZF1, TTC9C, BPIFC, DNAJB11, MCMDC2, SORBS2, KCNMB4, YJU2, C2CD4D, OCLN, COPB1, RAB26, MRPL22, ELAC2, ZNF217, COG7, FBL, PDE8B, DDX41, OR10G3, CAPG, ESYT2, EHD2, EXOC3L4, DYNC2I1, SYNPO, RPLP0, ADA, WDR35

Column: Data_Sheet_4.XLSX-DMRs_in_5_UTR-Unnamed_11
Caption: Click here for additional data file
Genes (197): HPCAL4, PROP1, XRN2, FAM131B, MED8, FOXRED1, C15orf61, PPT2, RHOA, KIAA1549, EPB41L5, DUX4, SPATA3, PRR29, ARMH2, RPLP0, CEBPA, ACHE, DGLUCY, ZFP3, EPG5, GPR68, SF3B3, PXDN, CHRNA1, MGP, MCOLN1, ULK2, SIRT6, FAM193A, DDX41, TREML2, PIK3R1, BLTP1, TESC, DYNLRB2, PTPN18, LIAT1, CFAP54, HEBP1, PPP2R5E, C2orf78, BCL2L12, PID1, CCL2, TMCC1, ADA, OCIAD2, NWD1, AMN, PRSS23, CYP46A1, TTBK1, SLC39A11, PMPCA, PLA1A, SEPTIN3, KASH5, KLK6, PRSS16, NALF1, TEKTIP1, KIF12, RSBN1L, HJURP, TMEM8B, PHF20, MC3R, VWC2L, HTRA1, GSTO2, B2M, COPS6, LRFN3, RNF207, LIG1, B3GALT5, CD300LB, ZNF628, NAF1, CINP, BABAM2, EXOC3L4, PNPO, MAPK4, ENKD1, BANF1, TSPAN15, IL22RA1, TEFM, MRPS11, C1QTNF1, KIAA1671, ESYT2, THAP4, RMC1, LGR5, UBAC2, HSPA8, SLC14A2, AP5Z1, RNF17, STK10, GALNT14, KIAA1328, PLA2G2D, TSPYL4, THRSP, IFRD2, SLC29A4, SCCPDH, DISP2, PLXNA2, MARCO, CLUH, WFDC13, IFT46, EDN2, CDT1, CHRNA2, NUDT1, CNGA4, STYXL1, FBXO17, CMTM8, CNTRL, IGSF8, MTUS1, CCDC77, APLNR, KLF15, TPPP3, BPIFB4, ITGAV, HCST, TIPE2, ACKR1, DPH3, HIKESHI, DLST, OR11H7, FBXL3, KLK15, HSPA4, SPOUT1, C2CD4D, NDUFA12, COX7A1, LRRC43, SLC9D1, CHAMP1, SLC30A6, TLR4, EXOC3L2, RSPO2, SLC13A1, GHRH, FIBP, RNASE12, B3GLCT, TNRC6B, MRPL22, DOK3, PSEN2, REEP5, PPP1R12A, FHIP1B, ZNF839, ACSM4, KDSR, KIF16B, CERCAM, IL3, ZNF574, IL33, OASL, EIF2B4, MPHOSPH10, HIPK2, DEMA1, SBSN, PRR19, EMC10, DUSP5, TDP2, MRS2, FKBP15, SEC61G, CIZ1, C19orf81, PSTPIP1, SLC2A10, PIEZO1, FBL, LMTK2, ADORA1, SLC6A2

Column: Data_Sheet_4.XLSX-DMRS_in_3_UTR-Unnamed_1
Caption: Click here for additional data file
Genes (52): CCBE1, MACF1, SLC41A1, ASRGL1, CCL14, IFT172, HSPBP1, KLHDC2, ARHGEF39, C1QB, KNCN, CNNM1, ARHGEF26, PUM1, ART3, TNNC1, KRT3, MGARP, JMJD1C, FFAR4, CDX1, NCAPD2, PPP2R5E, RNF151, TBC1D21, C5AR1, CCN5, ITGAX, RRAGD, EFCAB12, ENKD1, CENPQ, UCN2, IRF9, PPP1R14A, FSHR, CRYBB3, C11orf91, CDPF1, ACER1, PXK, TTC39B, PCSK2, C11orf65, VWA1, FRRS1, MUC1, TRPV4, FIRRM, CFAP46, DAO, H1-8

Column: Data_Sheet_4.XLSX-DMRS_in_3_UTR-Unnamed_11
Caption: Click here for additional data file
Genes (114): NCAPD2, ALDH3B1, CNNM1, ASB4, ST6GAL2, PAQR6, ELMO1, ENTREP3, KRT3, PPME1, NSUN2, ART3, PRSS48, RAB3GAP2, LRRC52, CD300LG, C22orf39, ZNF106, EXOSC1, MILR1, C1orf87, KIAA1217, TTC39B, TRPV4, ACKR1, NFATC2, TSNARE1, KIAA1328, RGS2, LIAS, RBP3, KASH5, MYOZ3, DKK4, CENPQ, SERINC2, KRT15, CATSPERQ, PCSK2, LTBP2, ACHE, HCST, CISH, TP53RK, RAPGEF5, MAP7D1, PUM1, PPP2R5E, WNT11, TMEM8B, EMX1, MACF1, KIAA1671, RBP4, FFAR4, SRARP, PLEKHG2, BCO1, SLC6A15, LTBP1, OR10A4, SLC41A1, LRTM3, ASB15, TOP6BL, SFXN4, GARIN1B, PIGT, ADCY6, PRDM4, GUCY2D, SIRT3, KLK7, COL4A1, CRYBB3, TNNC1, TBC1D21, MMP8, ITGAX, ODAD1, S100B, TMEM131L, MOSPD3, TPPP3, RRAGD, NUBP1, OXT, TIE1, FCRLB, C1QB, IRF9, DHX34, OARD1, PLAU, POC1B, ASRGL1, BHLHE23, MCM3, B4GALT4, CCL14, ITPRID1, GDF10, SLC35E4, CCDC88C, MCOLN1, TMEM242, GNGT2, CES3, SEMA6C, PXK, SMAD1, FAT2, LYZL4, KIF18B
